Paper: PMC2585813
Gene lists read by software from the paper's tables and supplementary files (Rummagene). Names were converted to human gene symbols, whatever the organism studied; row order is not kept.

Column: pgen.1000298.s008.xls-tableS2-Gene_Symbol
Caption: itself scoring with one of the lowest ratios (2.5 standard deviations below the mean; **Table S2**)  Genome wide siRNA screen identifies known regulators of melanogenesis. 127 mouse coat color genes have been identified to date and 68 of these genes have human homologues. To validate that our screening approach could identify known regulators of melanogenesis, we identified genes in the coat color database whose corresponding siRNAs significantly inhibited pigment production in our assay. SiRNAs corresponding to 13 of the 68 genes in this database significantly impacted pigment production. Normalized pigment inhibition scores and standard deviations are listed for each of these genes.(0.02 MB XLS)  Click here for additional data file
Genes (13): BMP1, TYR, ATP7A, HPS3, GNA11, TYRP1, HPS1, EDNRB, SFXN1, OCA2, HPS6, BLOC1S5, ZIC2

Column: pgen.1000298.s009.xls-Sheet1-Symbol
Caption: the indicated siRNAs is shown. C Four independent siRNAs targeting the indicated genes (see **Table S3**)  siRNA sequences that significantly inhibited pigment production in our siRNA Screen. The corresponding sequences for each of the four siRNA duplexes that collectively inhibited pigment production in our siRNA library is shown.(0.06 MB XLS)  Click here for additional data file
Genes (89): VARS2, AGTR2, ZFYVE1, ENO2, PEDS1-UBE2V1, GPR84, SPATA22, TEX11, SLC17A5, WIPI1, GNG2, RPS6KA3, SRSF2, PLAAT1, PNPLA4, RAB4A, PLCXD1, ITPK1, FATE1, SMARCC2, LYZ, GPSM1, RTEL1, MVB12B, FAM89B, SERPINB1, ARHGEF11, MAGEA6, ZDHHC9, PPP1R15A, EZH1, LPAR5, PPP2CB, MAP1LC3C, ADGRF3, NRGN, STX18, AFAP1L2, GATAD2A, SPRING1, KRTAP4-11, RTN3, KLC4, ALDH9A1, MSRA, BMP1, ERAP1, TYR, PLAGL1, FGF23, NT5E, SERPINB2, ILF2, GMPPB, G6PC3, ETAA1, EEF1A1, UEVLD, TEF, P2RY1, LPAR3, UROD, LRRC1, HPD, NLK, OR11H2, PKN2, ALDH1A1, ADAM19, ACOX3, GRM7, ARL4A, SMOX, WFDC8, MCCC2, SENP1, PLTP, ALDOB, SERPINE1, TANC2, NPM3, PLEKHA1, NME1, EDNRA, RIOK1, CPZ, WDR91, OR4F15, KLK13
